Paper: PMC6677164 (part 1 of 5)
Source: Rummagene, which extracts columns of genes from supplementary tables. Genes are given as human symbols even where the study used another organism, and not in the table's order.

Column: NIHMS1532636-supplement-Table_S7.xlsx-AD_GWAS_SNPs-Unnamed_9
Caption: Supplementary Fig. 5a. In total, 16,471 non-neighboring gene targets are identified across all diseases (**Supplementary Table 7**)
Genes (249): ABCA7, ABCA8, ABI3, ACE, ACKR2, ACSL6, ADAM10, ADAMTS20, AFF1, AGBL1, AGFG2, AGPAT5, AHNAK, AICDA, ANKRD55, ANO4, ANXA10, AP2A2, AP4M1, APOC1, APOC2, APOC4, APOE, ARHGAP20, ARVCF, ATM, ATOX1, ATP5F1C, B3GALT1, BANK1, BCAM, BCAS3, BCKDK, BCL3, BIN1, BMPER, BZW2, CACNA1G, CADPS2, CASS4, CBLC, CCDC89, CCRL2, CD2AP, CD300LG, CD33, CDC42SE2, CDKAL1, CEACAM16, CEACAM19, CELF1, CFAP20DC, CHMP6, CHN2, CHRNA2, CIMIP4, CLASRP, CLDN18, CLMN, CLPTM1, CLU, CNTNAP5, COL12A1, COL18A1, COL25A1, CR1L, CRADD, CSMD1, CST1, CTHRC1, CYCS, CYP26B1, DCHS2, DDX18, DDX25, DLX5, DMXL1, DST, DYNLRB2, EDAR, EEF2K, EIF2S2, EPHA1, EPHX2, EXOC3L2, EXOC4, EYA4, F13A1, FAM181A, FBXL7, FERMT2, FGF10, FMN2, FNIP1, FOXB2, FOXE1, FRMD4A, GAB2, GABRA2, GABRG3, GEMIN7, GGACT, GGH, GLIS3, GMNC, GPC6, GRIN3A, GSC, HBEGF, HERC2, HID1, HLA-DQA1, HNRNPA1L2, HSPG2, HYI, IGSF23, IL19, IL6, IL6R, INPP5D, INSIG1, ITSN2, JCAD, KCNN2, KDM1B, KIF5B, KRAS, LAMA1, LAMP1, LARS1, LRRC37A, LUZP2, MARK4, MECOM, MEF2C, MEGF10, MICAL2, MMP3, MOBP, MRPL58, MS4A2, MS4A3, MS4A4A, MS4A4E, MS4A6A, MS4A6E, MSH2, MTHFD1L, MYBPC3, MYO16, NCS1, NDUFA12, NDUFA9, NDUFAF6, NECTIN2, NFIC, NKAIN2, NME8, NR3C2, OLA1, OR4C12, OTOF, PA2G4, PAPOLG, PARVB, PCDH11X, PDCD1LG2, PDE9A, PDPK1, PHF14, PICALM, PILRA, PILRB, PLCG2, PLPP4, PLPPR4, PMAIP1, PNPLA7, PPP1R37, PPP1R3B, PPP1R42, PPP4R3A, PRRC2C, PSMC3, PTK2B, PTPRG, PVR, RAB1A, RAB3D, RAPGEF6, RELB, RSPH10B2, SAP30L, SCARA3, SCIMP, SCML4, SETD7, SGK1, SGK3, SH3RF1, SIK1, SLC10A2, SLC24A4, SLC4A8, SMARCD2, SNX9, SORCS3, SORL1, SP6, SPPL2A, SQSTM1, ST6GAL1, STEAP3, STK32B, SYNJ1, TAS2R60, TECTA, TGFB2, TGM6, THUMPD2, TLN2, TMC5, TMEM132C, TMEM181, TOMM40, TREM2, TREML2, TRIM49B, TRIP4, TRPM1, TSPOAP1, TXNL1, UBE2E2, UBXN11, UCP1, VAT1L, VSNL1, WAC, WDR41, ZCWPW1, ZNF180, ZNF232, ZNF273, ZNF292, ZNF296, ZNF599, ZNF804A, ZNF813, ZNF862

Column: NIHMS1532636-supplement-Table_S7.xlsx-AD_GWAS_SNPs-Unnamed_11
Caption: Supplementary Fig. 5a. In total, 16,471 non-neighboring gene targets are identified across all diseases (**Supplementary Table 7**)
Genes (71): ACE, AFF1, AICDA, APOC1, APOE, ATM, ATP5F1C, BCAM, BIN1, CASS4, CCDC89, CCRL2, CD33, CEACAM16, CEACAM19, CHRNA2, CLASRP, CLMN, CLU, COL18A1, CR1L, CYP8B1, DDX25, DLX5, DMXL1, DST, EPHA1, EXOC3L2, EXOC4, FAM181A, FERMT2, FRMD4A, IGSF23, IL19, IL6, INPP5D, ITSN2, LAMA1, LAMP1, MMP3, MOBP, MRPL58, MS4A3, MYBPC3, NDUFA12, NDUFAF6, NECTIN2, NR3C2, OTOF, PA2G4, PARVB, PDE9A, PHF14, PICALM, PILRA, PNPLA7, PPP1R37, PPP4R3A, PRRC2C, PVR, RELB, SCARA3, SLC24A4, SORL1, SP6, SPPL2A, TECTA, ZCWPW1, ZNF232, ZNF813, ZNF862

Column: NIHMS1532636-supplement-Table_S7.xlsx-AD_all_SNPs-Unnamed_9
Caption: Supplementary Fig. 5a. In total, 16,471 non-neighboring gene targets are identified across all diseases (**Supplementary Table 7**)
Genes (322): ABCA7, ABCA8, ABCC3, ABI3, ACE, ACKR2, ACSL6, ADAM10, ADAMTS20, ADGRF4, AFF1, AGBL1, AGFG2, AGPAT5, AHNAK, AICDA, ANKRD55, ANO4, ANXA10, AP2A2, AP4M1, APOC1, APOC2, APOC4, APOE, ARHGAP20, ARVCF, ATM, ATOX1, ATP5F1C, B3GALT1, B3GAT3, BANK1, BCAM, BCAS3, BCKDK, BCL3, BIN1, BMPER, BSCL2, BZW2, CACNA1G, CADPS2, CASS4, CBLC, CCDC83, CCDC89, CCR2, CCR3, CCR5, CCRL2, CD2AP, CD300LG, CD33, CDC42SE2, CDKAL1, CEACAM16, CEACAM19, CELF1, CFAP20DC, CHMP6, CHN2, CHRNA2, CIMIP4, CLASRP, CLDN18, CLMN, CLPTM1, CLU, CNMD, CNTNAP5, COL12A1, COL13A1, COL18A1, COL25A1, COL4A4, COX7B2, CR1L, CRADD, CSMD1, CST1, CTHRC1, CYB561, CYCS, CYP26B1, DCAF13, DCHS2, DDX18, DDX25, DDX41, DLX5, DMXL1, DOK3, DST, DYNLRB2, DYRK4, EDAR, EEF1G, EEF2K, EIF2S2, EML3, EPHA1, EPHX2, EXOC3L2, EXOC4, EYA4, F13A1, FAM181A, FAM193B, FBXL7, FBXO24, FERMT2, FGF10, FGF6, FMN2, FNIP1, FOXB2, FOXE1, FRMD4A, GAB2, GABRA2, GABRG3, GANAB, GEMIN7, GGACT, GGH, GIPC3, GLIS3, GMNC, GPC2, GPC6, GRIN3A, GSC, HBEGF, HEMGN, HERC2, HID1, HLA-DQA1, HLA-DRB1, HNRNPA1L2, HNRNPUL2, HSD17B12, HSPG2, HYI, IGSF23, IL19, IL2RB, IL6, IL6R, INPP5D, INSIG1, ITSN2, JCAD, KAT8, KCNA1, KCNN2, KCTD2, KDM1B, KIF5B, KRAS, LAMA1, LAMP1, LARP1, LARS1, LRCH4, LRRC37A, LRRC46, LTF, LUZP2, MAML1, MARK4, MCM7, MECOM, MEF2C, MEGF10, MGAT4B, MICAL2, MMP3, MOBP, MRPL58, MS4A2, MS4A3, MS4A4A, MS4A4E, MS4A6A, MS4A6E, MSH2, MTHFD1L, MTRES1, MYBPC3, MYO16, NCS1, NDUFA12, NDUFA9, NDUFAF6, NECTIN2, NFIC, NKAIN2, NKPD1, NME8, NR3C1, NR3C2, OLA1, OR4C12, OTOF, PA2G4, PAPOLG, PARVB, PCDH11X, PDCD1LG2, PDE9A, PDPK1, PHF14, PICALM, PILRA, PILRB, PLCG2, PLPP4, PLPPR4, PMAIP1, PNPLA7, POLR2G, PPP1R37, PPP1R3B, PPP1R42, PPP4R3A, PRRC2C, PRSS36, PSMC3, PTK2B, PTPN1, PTPRG, PVR, PVRIG, RAB1A, RAB3D, RAPGEF6, RELB, RIPOR3, RRAS2, RSPH10B2, SAP30L, SCARA3, SCIMP, SCML4, SCOC, SEMA6A, SESN3, SESTD1, SETD7, SGK1, SGK3, SH3RF1, SIK1, SLC10A2, SLC24A4, SLC37A1, SLC39A13, SLC4A8, SMARCD2, SNX9, SORCS3, SORL1, SP6, SPI1, SPMIP4, SPPL2A, SQSTM1, ST6GAL1, STAG3, STEAP3, STK32B, SUGT1, SYNJ1, TAF6, TANC2, TAS2R60, TECTA, TGFB2, TGM6, THUMPD2, TLN2, TMC5, TMEM132C, TMEM181, TOMM40, TREM2, TREML2, TRIM49B, TRIP4, TRPM1, TRPM7, TSPOAP1, TTC17, TTC9C, TUT1, TXNL1, UBE2E2, UBXN11, UCP1, USP35, USP6, VAT1L, VSNL1, WAC, WDR41, ZBTB3, ZCWPW1, ZFP3, ZKSCAN1, ZNF180, ZNF232, ZNF273, ZNF292, ZNF296, ZNF3, ZNF599, ZNF609, ZNF804A, ZNF813, ZNF862, ZSCAN21

Column: NIHMS1532636-supplement-Table_S7.xlsx-AD_all_SNPs-Unnamed_11
Caption: Supplementary Fig. 5a. In total, 16,471 non-neighboring gene targets are identified across all diseases (**Supplementary Table 7**)
Genes (130): ACE, ADAM10, ADGRF4, AFF1, AGBL1, AICDA, ANXA10, AP2A2, APOC1, APOE, ATM, ATP5F1C, BCAM, BIN1, BMPER, CASS4, CCDC89, CCR2, CCR5, CCRL2, CD2AP, CD33, CDC42SE2, CDKAL1, CEACAM16, CEACAM19, CELF1, CFAP20DC, CHRNA2, CLASRP, CLDN18, CLMN, CLPTM1, CLU, CNTNAP5, COL18A1, CR1L, CRADD, CYCS, CYP8B1, DDX25, DDX41, DLX5, DMXL1, DST, EPHA1, EPHX2, EXOC3L2, EXOC4, FAM181A, FAM193B, FERMT2, FRMD4A, GAB2, GGACT, HBEGF, HNRNPA1L2, IGSF23, IL19, IL6, IL6R, INPP5D, ITSN2, KAT8, LAMA1, LAMP1, LTF, MMP3, MOBP, MRPL58, MS4A2, MS4A3, MS4A4A, MS4A4E, MS4A6A, MS4A6E, MTHFD1L, MYBPC3, NCS1, NDUFA12, NDUFAF6, NECTIN2, NR3C2, OTOF, PA2G4, PARVB, PDE9A, PDPK1, PHF14, PICALM, PILRA, PNPLA7, PPP1R37, PPP4R3A, PRRC2C, PVR, RAPGEF6, RELB, RIPOR3, SCARA3, SESTD1, SETD7, SLC24A4, SLC39A13, SORL1, SP6, SPMIP4, SPPL2A, SQSTM1, STAG3, STEAP3, SUGT1, TBXA2R, TECTA, TREML2, TRIP4, TTC17, TTC9C, USP35, USP6, ZBTB3, ZCWPW1, ZFP3, ZKSCAN1, ZNF232, ZNF3, ZNF609, ZNF813, ZNF862, ZSCAN21

Column: NIHMS1532636-supplement-Table_S7.xlsx-ADHD_GWAS_SNPs-Unnamed_9
Caption: Supplementary Fig. 5a. In total, 16,471 non-neighboring gene targets are identified across all diseases (**Supplementary Table 7**)
Genes (52): ACOXL, ADAM12, ADCY2, AK8, ANK3, ASCC2, ASTN2, ATP2C2, BCAS1, CACNA1C, CACNB2, CEP85L, CFAP221, CNNM2, CSMD1, DPP6, EMP2, ESR1, FBXL16, FGF3, FHIP2A, HLA-DMA, HMGB4, ITGA11, ITGAE, ITIH3, MAP10, MAP3K7, MEF2C, MICALL2, MOBP, MUCL3, NLGN1, NT5C2, PIWIL4, PLN, PPP1R11, PTPRG, RERE, RXRG, SEMA6D, SLC4A10, SORCS2, SPDYE4, ST3GAL3, STT3A, SV2C, SYNE1, TCF4, TRIM26, ZFPM2, ZNF350

Column: NIHMS1532636-supplement-Table_S7.xlsx-ADHD_GWAS_SNPs-Unnamed_11
Caption: Supplementary Fig. 5a. In total, 16,471 non-neighboring gene targets are identified across all diseases (**Supplementary Table 7**)
Genes (11): ASCC2, ATP2C2, MUCL3, POLR1H, RERE, ST3GAL3, STT3A, SYNE1, TCF4, TRIM26, ZNF350

Column: NIHMS1532636-supplement-Table_S7.xlsx-ADHD_GWAS_SNPs-Unnamed_28
Caption: Supplementary Fig. 5a. In total, 16,471 non-neighboring gene targets are identified across all diseases (**Supplementary Table 7**)
Genes (10): AK8, ASCC2, ATP2C2, CEP85L, ETFBKMT, MAP10, MOBP, NT5C2, PAPPA, SPDYE4

Column: NIHMS1532636-supplement-Table_S7.xlsx-ADHD_all_SNPs-Unnamed_9
Caption: Supplementary Fig. 5a. In total, 16,471 non-neighboring gene targets are identified across all diseases (**Supplementary Table 7**)
Genes (70): ACOXL, ACRV1, ADAM12, ADCY2, AK8, ANK3, ARNT2, AS3MT, ASCC2, ASTN2, ATP2C2, BCAS1, BRD2, CACNA1C, CACNB2, CEP85L, CFAP221, CHEK1, CNNM2, CSMD1, DPP6, EI24, EMP2, ESR1, FBXL16, FEZ1, FGF3, FHIP2A, GSDME, HLA-DMA, HMGB4, ITGA11, ITGAE, ITIH1, ITIH3, KDM4A, MAP10, MAP3K7, MEF2C, MICALL2, MOBP, MUCL3, NLGN1, NT5C2, PIWIL4, PLN, POLR1H, PPP1R11, PTPRG, RERE, RXRG, SCTR, SEMA6D, SFTA2, SLC4A10, SORCS2, SPDYE4, ST3GAL3, STT3A, SV2C, SYNE1, TCF4, TRIM10, TRIM15, TRIM26, TRIM31, TRIM32, TRIM40, ZFPM2, ZNF350

Column: NIHMS1532636-supplement-Table_S7.xlsx-ADHD_all_SNPs-Unnamed_11
Caption: Supplementary Fig. 5a. In total, 16,471 non-neighboring gene targets are identified across all diseases (**Supplementary Table 7**)
Genes (30): ACRV1, ASCC2, ATP2C2, BRD2, CEP85L, CFAP221, CNNM2, FHIP2A, GSDME, ITGAE, ITIH1, KDM4A, MAP10, MOBP, MUCL3, NT5C2, PIWIL4, POLR1H, RERE, SCTR, SFTA2, ST3GAL3, STT3A, SYNE1, TCF4, TRIM15, TRIM26, TRIM31, TRIM40, ZNF350

Column: NIHMS1532636-supplement-Table_S7.xlsx-ALS_GWAS_SNPs-Unnamed_9
Caption: Supplementary Fig. 5a. In total, 16,471 non-neighboring gene targets are identified across all diseases (**Supplementary Table 7**)
Genes (58): ADGRD1, ALDH3A1, ANK3, ARAP2, BEND7, C20orf173, C4orf36, C9orf72, CAMTA1, CENPV, CEP250, CFAP410, CLVS1, CSMD1, DPP6, ETNPPL, FLI1, IDE, INPP4B, IQCF5, KCNMB2, KIAA0513, KIFAP3, LAMA3, METTL21A, MGLL, MOB3B, MOBP, MYO18B, MYOM2, NPEPPS, NPS, OLFM4, OPCML, PBDC1, PIEZO2, POSTN, PSD3, RP1L1, RTP1, SARM1, SCFD1, SLC39A10, SLC9A9, ST3GAL3, STK36, SUSD2, TAPT1, TBK1, TEX2, THRB, TIAM1, TRAPPC12, UNC13A, WASHC5, ZFYVE26, ZNF354A, ZNF746

Column: NIHMS1532636-supplement-Table_S7.xlsx-ALS_GWAS_SNPs-Unnamed_11
Caption: Supplementary Fig. 5a. In total, 16,471 non-neighboring gene targets are identified across all diseases (**Supplementary Table 7**)
Genes (16): ALDH3A1, ARAP2, CEP250, KIAA0513, KIFAP3, LRRC3, METTL21A, MOBP, MYO18B, NPEPPS, RP1L1, SCFD1, STK36, TEX2, TRAPPC12, ZFYVE26

Column: NIHMS1532636-supplement-Table_S7.xlsx-ALS_GWAS_SNPs-Unnamed_24
Caption: Supplementary Fig. 5a. In total, 16,471 non-neighboring gene targets are identified across all diseases (**Supplementary Table 7**)
Genes (7): IQCF6, MAP1S, MOB3B, MOBP, NFS1, PRDM11, ZNF746

Column: NIHMS1532636-supplement-Table_S7.xlsx-ALS_all_SNPs-Unnamed_9
Caption: Supplementary Fig. 5a. In total, 16,471 non-neighboring gene targets are identified across all diseases (**Supplementary Table 7**)
Genes (78): ADGRD1, AFF1, ALDH3A1, ANK3, ARAP2, BCS1L, BEND7, C12orf56, C20orf173, C4orf36, C9orf72, CABIN1, CAMTA1, CENPV, CEP250, CFAP410, CLVS1, CSMD1, DPP6, ERGIC3, ETNPPL, FLI1, G2E3, GDF5, IDE, IFNK, INPP4B, INPP5B, IQCF5, KCNMB2, KIAA0513, KIFAP3, LAMA3, MANEAL, METTL21A, MGLL, MOB3B, MOBP, MYO18B, MYOM2, NPEPPS, NPS, NSMCE2, OLFM4, OPCML, PBDC1, PIEZO2, PLCD4, POSTN, PSD3, RAD51B, RNF25, RP1L1, RTP1, SARM1, SCFD1, SLC39A10, SLC46A1, SLC9A9, SQLE, ST3GAL3, STK36, SUSD2, TAPT1, TBK1, TEX2, THRB, TIAM1, TRAPPC12, TTLL4, UNC13A, VTN, WASHC5, ZFYVE26, ZNF142, ZNF354A, ZNF572, ZNF746

Column: NIHMS1532636-supplement-Table_S7.xlsx-ALS_all_SNPs-Unnamed_11
Caption: Supplementary Fig. 5a. In total, 16,471 non-neighboring gene targets are identified across all diseases (**Supplementary Table 7**)
Genes (42): ADGRD1, ALDH3A1, ANK3, ARAP2, C9orf72, CABIN1, CENPV, CEP250, ERGIC3, G2E3, GDF5, IFNK, INPP5B, IQCF5, KIAA0513, KIFAP3, LAMA3, LRRC3, MANEAL, METTL21A, MOB3B, MOBP, MYO18B, NPEPPS, OPCML, PLCD4, POSTN, RAD51B, RP1L1, RTP1, SARM1, SCFD1, SQLE, ST3GAL3, STK36, TBK1, TEX2, TIAM1, TRAPPC12, TTLL4, VTN, ZFYVE26

Column: NIHMS1532636-supplement-Table_S7.xlsx-ASD_GWAS_SNPs-Unnamed_9
Caption: Supplementary Fig. 5a. In total, 16,471 non-neighboring gene targets are identified across all diseases (**Supplementary Table 7**)
Genes (154): AGER, ALPK3, AMPD1, ANK3, ATAT1, BAK1, BCAS2, BORCS7, BTN2A1, BTN2A2, BTN3A1, BTN3A2, BTNL2, C2, C6orf15, CACNA1C, CACNA1I, CACNB2, CHRNA3, CHRNA5, CLCN3, CNNM2, CNOT1, CNTN4, CSDE1, CSMD1, CUEDC2, CYP2D6, DAXX, DDR1, DGKI, DKK1, DRD2, EEF1A2, EHMT2, EPHX2, ETF1, F2, FES, FGFR1, FHIT, FURIN, GABBR1, GALNT10, GIGYF2, GRAMD1B, GRIA1, GRIN2A, GRM3, H2AC16, H2BC13, HFE, HLA-A, HLA-B, HLA-C, HLA-DMA, HLA-DMB, HLA-DOA, HLA-DQA1, HLA-DQA2, HLA-DQB1, HLA-DRA, HLA-DRB1, HLA-DRB5, HLA-G, HMGN4, HSPD1, IGSF9B, IMMP2L, ITIH3, KDM3B, KDM4A, L3MBTL2, MACROD2, MAD1L1, MDC1, MDK, MEF2C, MICB, MMP16, MPHOSPH9, MRTFA, MSH5, MUC21, MUC22, MUCL3, NGEF, NOTCH4, NRAS, NRGN, NT5C2, OR10C1, OR12D2, OR12D3, OR2J2, PARD3B, PBX2, PHB1, POM121L2, PPP1R11, PPP1R13B, PPP1R16B, PRRC2A, PRRT1, PRSS16, PSMB9, PSORS1C1, RERE, RFT1, RGS6, RIMS1, RPP21, SCAND3, SF3B1, SFTA2, SHMT2, SLC39A8, SMIM15, SNAP91, SNX19, SRPK2, SRR, STAG1, STT3A, SYNE1, SYNGAP1, TAF1C, TAS2R1, TCF20, TCF4, TMEM219, TMX2, TNXB, TRANK1, TRIM10, TRIM26, TRIM31, TRIM33, TRIM8, TSBP1, TSNARE1, TUBB3, TWF2, VRK2, ZFP57, ZFPM2, ZNF318, ZNF350, ZNF391, ZNF804A, ZNF823, ZSCAN31, ZSCAN9, ZSWIM6

Column: NIHMS1532636-supplement-Table_S7.xlsx-ASD_GWAS_SNPs-Unnamed_11
Caption: Supplementary Fig. 5a. In total, 16,471 non-neighboring gene targets are identified across all diseases (**Supplementary Table 7**)
Genes (45): ALPK3, AMPD1, BTN2A1, BTN2A2, BTN3A1, C2, C6orf15, CHRNA3, CNOT1, CNTN4, EEF1A2, EHMT2, ETF1, GABBR1, HFE, HLA-C, HLA-DQA1, HLA-DQA2, HLA-DQB1, HLA-DRB1, HLA-DRB5, HMGN4, MPHOSPH9, MUCL3, NOTCH4, NT5C2, OR12D3, PHB1, POLR1H, PPP1R13B, PPP1R16B, RERE, SFTA2, STT3A, SYNE1, TCF4, TRIM26, TRIM31, TRIM33, TSBP1, TSNARE1, ZFP57, ZNF318, ZNF350, ZNF823

Column: NIHMS1532636-supplement-Table_S7.xlsx-ASD_all_SNPs-Unnamed_9
Caption: Supplementary Fig. 5a. In total, 16,471 non-neighboring gene targets are identified across all diseases (**Supplementary Table 7**)
Genes (255): ABCC10, ABT1, ACRV1, AGER, AGPAT1, AIF1, ALPK3, AMBRA1, AMPD1, ANK3, AS3MT, ATAT1, ATG13, ATP2B2, BAG5, BAG6, BAK1, BCAS2, BORCS7, BRD2, BRINP2, BTN1A1, BTN2A1, BTN2A2, BTN3A1, BTN3A2, BTN3A3, BTNL2, C2, C2orf69, C6orf15, CACNA1C, CACNA1I, CACNB2, CARMIL1, CDSN, CHEK1, CHRM4, CHRNA3, CHRNA5, CHRNB4, CKAP5, CLCN3, CLP1, CNNM2, CNOT1, CNTN4, COA8, CRIP3, CSDE1, CSMD1, CSNK2B, CTNND1, CUEDC2, CYP2D6, DAXX, DDR1, DEF8, DENND2C, DGKI, DGKZ, DHX16, DKK1, DNAAF1, DNAH1, DOC2A, DRD2, EEF1A2, EGFL8, EHMT2, EI24, EPHX2, ETF1, F2, FAM53C, FES, FEZ1, FGFR1, FHIT, FKBPL, FOXP1, FURIN, GABBR1, GALNT10, GIGYF2, GPANK1, GPX6, GRAMD1B, GRIA1, GRIN2A, GRM3, GSDME, H1-5, H1-6, H2AC15, H2AC16, H2AC6, H2BC13, H2BC14, H2BC15, H3C8, H4C12, H4C13, H4C3, H4C8, HARBI1, HFE, HLA-A, HLA-B, HLA-C, HLA-DMA, HLA-DMB, HLA-DOA, HLA-DQA1, HLA-DQA2, HLA-DQB1, HLA-DRA, HLA-DRB1, HLA-DRB5, HLA-G, HMGN4, HPF1, HSPD1, IGSF9B, IMMP2L, INO80E, ITIH1, ITIH3, ITIH4, KDM3B, KDM4A, KLC1, L3MBTL2, LSM2, LUZP2, MACROD2, MAD1L1, MAS1L, MDC1, MDK, MED19, MEF2C, MICB, MMP16, MOG, MPHOSPH9, MRTFA, MSH5, MTRFR, MUC21, MUC22, MUCL3, NCR3, NFKB2, NGEF, NMB, NOTCH4, NRAS, NRGN, NT5C2, OR10C1, OR12D2, OR12D3, OR2B2, OR2J2, PARD3B, PBX2, PCNX1, PHB1, PITPNM2, POLR1H, POM121L2, POU5F1, PPP1R11, PPP1R13B, PPP1R16B, PPT2, PRKG1, PRRC2A, PRRT1, PRSS16, PSMB9, PSORS1C1, PTPRF, RERE, RFT1, RGS6, RIMS1, RNF5, RPP21, SATB2, SCAND3, SEC11A, SELENOH, SF3B1, SFMBT1, SFTA2, SHMT2, SLC22A7, SLC39A8, SLC44A4, SMIM15, SNAP91, SNX19, SRPK2, SRR, STAG1, STT3A, SYNE1, SYNGAP1, TAF1C, TAOK2, TAS2R1, TCF19, TCF20, TCF4, TLR9, TMEM219, TMX2, TNXB, TOPBP1, TRANK1, TRIM10, TRIM15, TRIM26, TRIM31, TRIM33, TRIM40, TRIM8, TSBP1, TSNARE1, TUBB3, TWF2, VRK2, ZBTB12, ZBTB9, ZDHHC5, ZFP57, ZFPM2, ZKSCAN3, ZKSCAN4, ZKSCAN8, ZNF165, ZNF318, ZNF350, ZNF391, ZNF408, ZNF592, ZNF804A, ZNF823, ZSCAN12, ZSCAN23, ZSCAN31, ZSCAN9, ZSWIM6

Column: NIHMS1532636-supplement-Table_S7.xlsx-ASD_all_SNPs-Unnamed_11
Caption: Supplementary Fig. 5a. In total, 16,471 non-neighboring gene targets are identified across all diseases (**Supplementary Table 7**)
Genes (127): ABCC10, ACRV1, AGER, ALPK3, AMBRA1, AMPD1, BAG6, BCAS2, BRD2, BTN1A1, BTN2A1, BTN2A2, BTN3A1, BTN3A2, BTN3A3, C2, C2orf69, C6orf15, CHRM4, CHRNA3, CHRNA5, CLCN3, CNNM2, CNOT1, CNTN4, CRIP3, CSDE1, CTNND1, DDR1, DENND2C, DGKI, DGKZ, DHX16, DNAH1, DOC2A, EEF1A2, EHMT2, ETF1, F2, FGFR1, FOXP1, GABBR1, GALNT10, GPX6, GRAMD1B, GSDME, H1-5, H1-6, H4C12, HFE, HLA-C, HLA-DMA, HLA-DQA1, HLA-DQA2, HLA-DQB1, HLA-DRA, HLA-DRB1, HLA-DRB5, HMGN4, IGSF9B, INO80E, ITIH1, ITIH4, KDM3B, KDM4A, LSM2, MAD1L1, MOG, MPHOSPH9, MTRFR, MUC21, MUCL3, NFKB2, NGEF, NOTCH4, NRGN, NT5C2, OR12D3, OR2J2, PCNX1, PHB1, PITPNM2, POLR1H, POM121L2, POU5F1, PPP1R13B, PPP1R16B, PRRC2A, PTPRF, RERE, RFT1, RGS6, SCAND3, SEC11A, SELENOH, SFTA2, SLC22A7, SLC44A4, SRPK2, STT3A, SYNE1, TAOK2, TAS2R1, TCF19, TCF4, TMEM219, TOPBP1, TRIM15, TRIM26, TRIM31, TRIM33, TRIM40, TSBP1, TSNARE1, VRK2, ZDHHC5, ZFP57, ZKSCAN4, ZKSCAN8, ZNF165, ZNF318, ZNF350, ZNF391, ZNF592, ZNF823, ZSCAN23, ZSCAN31

Column: NIHMS1532636-supplement-Table_S7.xlsx-BD_GWAS_SNPs-Unnamed_9
Caption: Supplementary Fig. 5a. In total, 16,471 non-neighboring gene targets are identified across all diseases (**Supplementary Table 7**)
Genes (129): AACS, ABCG1, ACTL7A, ADAMTS16, ADCY1, ADCY2, ADD3, AMPD3, ANK3, ARHGAP8, ARHGEF10L, ARHGEF15, ASCC2, ATP6V1E2, BCAS1, C11orf21, CABLES1, CACNA1C, CACNB2, CCDC102B, CCDC175, CEP85L, CLU, CMKLR1, CNNM2, CPNE8, CSMD1, CUBN, DAOA, DDN, DELE1, DGKH, DNAJC19, DOCK4, EPO, ERBB2, EYS, FADS1, FADS2, FAM110C, FAM177A1, FAM178B, FBLN1, FHIP2A, GFRA2, GIGYF1, GPX5, GRAMD1B, H2BC13, HAPLN4, HDAC9, HLA-A, HLA-B, HLA-DMA, IGSF9B, INTS7, IPO8, ITIH1, ITIH3, KCTD12, KMT2D, KSR2, LAMP3, LAMP5, LINGO2, LMAN2L, LMO7, LTN1, MAD1L1, MAU2, MCTP1, MKLN1, MROH8, MUCL3, MYO1H, NFIA, NFIX, NFYC, NLGN1, NT5C2, NUMB, ODAPH, PALB2, PLEKHA5, PLN, POP7, PPM1M, PPP1R11, PROM1, PRSS35, PTPRG, RARRES2, RASAL2, RERE, RFESD, RHEBL1, RNLS, RUNX1T1, RXRG, SDCCAG8, SESTD1, SLC25A26, SLC4A10, SLIT1, SNED1, SPTLC1, STMND1, STT3A, STX2, SYNE1, TCF3, TCF4, TCF7L2, TEKT1, TEX36, THUMPD2, TMPRSS5, TOP6BL, TRAF3IP2, TRANK1, TRIM26, TRIM42, UXS1, ZFPM2, ZNF184, ZNF350, ZNF391, ZNF740, ZNF804A

Column: NIHMS1532636-supplement-Table_S7.xlsx-BD_GWAS_SNPs-Unnamed_11
Caption: Supplementary Fig. 5a. In total, 16,471 non-neighboring gene targets are identified across all diseases (**Supplementary Table 7**)
Genes (40): AACS, ABCG1, ACTL7A, ADD3, ARHGAP8, ARHGEF15, ASCC2, CCDC175, DDN, DOCK4, EPO, FAM178B, FBLN1, ITIH1, KMT2D, LMAN2L, LTN1, MAD1L1, MUCL3, NFIA, NFYC, NUMB, PALB2, POLR1H, PPM1M, RARRES2, RERE, RFESD, RHEBL1, STT3A, STX2, SYNE1, TCF3, TCF4, TMPRSS5, TOP6BL, TRIM26, UXS1, ZNF350, ZNF740

Column: NIHMS1532636-supplement-Table_S7.xlsx-BD_all_SNPs-Unnamed_9
Caption: Supplementary Fig. 5a. In total, 16,471 non-neighboring gene targets are identified across all diseases (**Supplementary Table 7**)
Genes (221): AACS, ABCG1, ACRV1, ACTL7A, ACTL7B, ADAMTS16, ADCY1, ADCY2, ADD3, AMPD3, ANK3, ARHGAP8, ARHGEF10L, ARHGEF15, AS3MT, ASCC2, ATP6V1E2, BCAS1, BRD2, C11orf21, CABLES1, CACNA1C, CACNB2, CCDC102B, CCDC175, CCT8, CEP85L, CHEK1, CLU, CMKLR1, CNNM2, CNNM4, CPNE8, CSMD1, CSMD2, CTBP2, CUBN, DAOA, DDN, DDR1, DELE1, DGKH, DHH, DNAH1, DNAJC19, DOCK4, DTL, EI24, EPHX2, EPO, ERBB2, EYS, FADS1, FADS2, FAM110C, FAM177A1, FAM178B, FBLN1, FEN1, FEZ1, FHIP2A, FXR1, GATAD2A, GFRA2, GHRH, GIGYF1, GLT8D1, GLYCTK, GNB2, GPR150, GPX5, GRAMD1B, GSDME, GTF2H4, H1-5, H2AC14, H2AC16, H2BC13, H2BC15, H3C10, H3C11, H4C11, H4C12, HAPLN4, HDAC9, HEMK2, HLA-A, HLA-B, HLA-DMA, HLA-DMB, IER3, IGSF9B, INTS7, IPO8, ITIH1, ITIH3, ITIH4, KCTD10, KCTD12, KMT2D, KSR2, LAMP3, LAMP5, LINGO2, LMAN2L, LMO7, LPGAT1, LRFN4, LTN1, MAD1L1, MAP3K7CL, MAU2, MCTP1, MKLN1, MROH8, MTERF4, MUC21, MUCL3, MVK, MYO1H, MYRF, NCAN, NEK4, NFIA, NFIX, NFYC, NLGN1, NT5C2, NUCB2, NUMB, ODAPH, OR2B2, OR2B6, PALB2, PASK, PBRM1, PC, PGAP3, PIK3C2A, PLCB4, PLEKHA5, PLN, PNMT, POLR1H, POM121L2, POP7, PPM1M, PPP1R11, PPP2R3C, PRKAG1, PROM1, PRORP, PRSS35, PTPRG, RARRES2, RASAL2, RBL1, RBM24, RCE1, RERE, REV3L, RFESD, RHEBL1, RIMS3, RNLS, RPN2, RPS13, RUNX1T1, RXRG, SDCCAG8, SESTD1, SFTA2, SH3YL1, SLC25A26, SLC4A10, SLIT1, SNAP91, SNED1, SP8, SPATA9, SPTBN2, SPTLC1, SRC, SRP54, STMND1, STT3A, STX2, SUGP1, SYNE1, TCF3, TCF4, TCF7L2, TEKT1, TEX36, THUMPD2, TM6SF2, TMEM258, TMPRSS5, TOP6BL, TRAF3IP2, TRANK1, TRIM10, TRIM15, TRIM26, TRIM31, TRIM40, TRIM42, TTLL6, TWF2, UBE3B, USP28, UXS1, VARS2, WDR82, ZFPM2, ZNF184, ZNF350, ZNF391, ZNF740, ZNF804A, ZNF93

Column: NIHMS1532636-supplement-Table_S7.xlsx-BD_all_SNPs-Unnamed_11
Caption: Supplementary Fig. 5a. In total, 16,471 non-neighboring gene targets are identified across all diseases (**Supplementary Table 7**)
Genes (106): AACS, ABCG1, ACRV1, ACTL6B, ACTL7A, ADCY1, ADD3, ANK3, ARHGAP8, ARHGEF15, ASCC2, BRD2, CABLES1, CCDC102B, CCDC175, CCT8, CEP85L, CMKLR1, CNNM2, CNNM4, DDN, DDR1, DHH, DNAH1, DNAJC19, DOCK4, DTL, EPO, FADS1, FADS2, FAM177A1, FAM178B, FBLN1, FEN1, FHIP2A, GATAD2A, GSDME, H1-5, H3C11, INTS7, ITIH1, ITIH4, KCTD10, KMT2D, LMAN2L, LMO7, LTN1, MAD1L1, MAP3K7CL, MAU2, MTERF4, MUCL3, MVK, MYO1H, MYRF, NEK4, NFIA, NFIX, NFYC, NT5C2, NUMB, OR2B6, PALB2, PASK, PGAP3, PIK3C2A, POLR1H, POP7, PPM1M, PPP2R3C, PRKAG1, PROM1, RARRES2, RBL1, RCE1, RERE, RFESD, RHEBL1, SFTA2, SLIT1, SNAP91, SPATA9, SRC, SRP54, STT3A, STX2, SUGP1, SYNE1, TCF3, TCF4, TM6SF2, TMPRSS5, TOP6BL, TRANK1, TRIM15, TRIM26, TRIM31, TRIM40, TTLL6, UBE3B, UXS1, WDR82, ZNF184, ZNF350, ZNF391, ZNF740

Column: NIHMS1532636-supplement-Table_S7.xlsx-EP_GWAS_SNPs-Unnamed_9
Caption: Supplementary Fig. 5a. In total, 16,471 non-neighboring gene targets are identified across all diseases (**Supplementary Table 7**)
Genes (25): ABRA, ADPGK, C1orf94, CAMSAP2, CHRM3, COTL1, CRAMP1, DNAJC5B, EPHB1, GABRA2, GFRA1, GOLIM4, GSTA4, HACE1, HDAC9, IFNA6, MAST4, MMP8, NDUFV2, NFE2L1, PTCHD3, PTPRD, SCN1A, SYT2, VRK2

Column: NIHMS1532636-supplement-Table_S7.xlsx-EP_GWAS_SNPs-Unnamed_11
Caption: Supplementary Fig. 5a. In total, 16,471 non-neighboring gene targets are identified across all diseases (**Supplementary Table 7**)
Genes (6): COTL1, CRAMP1, IFNA6, MMP8, NFE2L1, SCN1A

Column: NIHMS1532636-supplement-Table_S7.xlsx-EP_all_SNPs-Unnamed_9
Caption: Supplementary Fig. 5a. In total, 16,471 non-neighboring gene targets are identified across all diseases (**Supplementary Table 7**)
Genes (35): ABRA, ADPGK, C1orf94, CAMSAP2, CHRM3, COPZ2, COTL1, CRAMP1, DNAJC5B, EPHB1, GABRA2, GABRG1, GFRA1, GOLIM4, GPR25, GSTA4, HACE1, HDAC9, IFNA1, IFNA6, IFT140, KLHL9, MAST4, MMP8, NDUFV2, NFE2L1, PDE7A, PTCHD3, PTPRD, RAB18, SCN1A, SYT2, TMEM204, TTC21B, VRK2

Column: NIHMS1532636-supplement-Table_S7.xlsx-EP_all_SNPs-Unnamed_11
Caption: Supplementary Fig. 5a. In total, 16,471 non-neighboring gene targets are identified across all diseases (**Supplementary Table 7**)
Genes (13): CAMSAP2, COTL1, CRAMP1, GABRA2, GOLIM4, IFNA6, IFT140, MMP8, NFE2L1, RAB18, SCN1A, TTC21B, VRK2

Column: NIHMS1532636-supplement-Table_S7.xlsx-FTD_GWAS_SNPs-Unnamed_9
Caption: Supplementary Fig. 5a. In total, 16,471 non-neighboring gene targets are identified across all diseases (**Supplementary Table 7**)
Genes (9): COL28A1, GFRA2, HLA-DRA, NDUFAF8, RAB38, ST18, TEPSIN, TMEM106B, WASHC5

Column: NIHMS1532636-supplement-Table_S7.xlsx-FTD_all_SNPs-Unnamed_9
Caption: Supplementary Fig. 5a. In total, 16,471 non-neighboring gene targets are identified across all diseases (**Supplementary Table 7**)
Genes (12): COL28A1, GFRA2, HLA-DRA, NDUFAF8, NSMCE2, RAB38, SQLE, ST18, TEPSIN, TMEM106B, WASHC5, ZNF572
